Gene lists read by software from the paper's tables and supplementary files (Rummagene). Names were converted to human gene symbols, whatever the organism studied; row order is not kept.

Genes (19): COL2A1 COL1A2 COL5A2 COL6A1 COL1A1 COL6A3 KLK8 COL5A3 COL3A1 LAMB1 COL16A1 COL5A1 KLK7 COL18A1 COL7A1 COL15A1 COL4A4 COL6A2 CALML5
Column: genes-13-00538.nxml--Symbol
Caption: 5 genes introduced the GP6 signaling pathway as a main modulated pathway by IR (**Table 1**)  Significantly differentially transcribed genes underlying the identification of GP6 signaling and intrinsic prothrombin signaling pathways. These two pathways share several key genes (p ≤ 0.05 and FC ≥ 2). Red-filled cells indicate upregulation and green-filled cells indicate down-regulationd7LAMB1COL1A1COL1A2COL2A1COL3A1COL4A4COL5A1COL5A2COL5A3COL6A1COL6A2COL6A3COL7A1COL15A1COL16A1COL18A1KLK7KLK8CALML5

Paper: PMC8952434
